Paper: PMC6539614
Gene lists read by software from the paper's tables and supplementary files (Rummagene). Names were converted to human gene symbols, whatever the organism studied; row order is not kept.

Column: molecules-24-01766.nxml--Genes
Caption: to the manufacturer’s recommendation. The primers used in the present study are listed in **Table 1**  Primers used in the present studyTNFAIL1BIL6CXCL1CXCL2NOS2IL10MRC1ARG1SOCS1Endogenous control (ACTB)
Genes (10): IL1B, CXCL1, IL6, IL10, CXCL2, MRC1, ARG1, SOCS1, TNF, NOS2
